Paper: PMC12864980
Source: Rummagene, which extracts columns of genes from supplementary tables. Genes are given as human symbols even where the study used another organism, and not in the table's order.

Column: 44303_2026_138_MOESM1_ESM.pdf-1-Antibody
Genes (5): SV2A TREM2 TH CSF1R SLC18A2
